Paper: PMC5296240
Gene lists read by software from the paper's tables and supplementary files (Rummagene). Names were converted to human gene symbols, whatever the organism studied; row order is not kept.

Column: v1.xml-Table_1-Antibody
Genes (6): ATG12, ATG5, MAP1LC3B, SERPINA1, TBP, TFEB
